Source: Rummagene, which extracts columns of genes from supplementary tables. Genes are given as human symbols even where the study used another organism, and not in the table's order.

Genes (343): NALF2, DCLRE1A, CHAF1B, TLCD3B, DIRAS2, PWWP3B, SMARCA1, CELF5, IPO7, SPC24, AP3D1, BORCS5, YWHAB, FTSJ1, TCEAL1, WDR74, DPAGT1, CENPN, KIAA1549L, STK35, MAGED4B, RMC1, MYO16, BLOC1S3, FTCD, KSR2, XK, AP4S1, KLK10, FRY, ATP2B3, CCNF, UNKL, FAM163B, VPS53, USP22, CYP7B1, GPR173, OPCML, PRR36, SIRT3, CHRDL2, WDR4, ATP9A, KREMEN2, CPLX3, SLC32A1, FITM2, OAT, NEFH, BMP4, CTIF, BAHD1, CHP1, LRP3, NF1, MAP3K9, TLNRD1, INHBC, CD99L2, PLXDC1, TMOD2, ZNF324B, JAG2, RALGAPA1, DPY19L2, KCNS1, WIF1, ZNHIT2, HSP90AA1, ANKRD24, SIX4, SEMA4G, SORL1, ASPG, GRAMD1B, PEX26, SNAP25, RCVRN, CERS3, GLT8D2, BMP2, HACD3, TM6SF1, MAPT, UPB1, AREL1, ARID3C, IFFO1, TP53BP1, UBQLN2, MAP1A, MARK4, ABCG4, BTBD10, CAMK2G, CDC50B, RNF113A, VPS26B, IGLON5, SUMO3, TTLL1, BCL11B, WIPF2, CALR, DEF8, GABRQ, TANGO6, RNF157, ALKBH5, PLK5, NTRK3, PRPF19, SIPA1L1, ZNF839, PPM1H, ZSCAN22, RCN1, AP5S1, KLHL26, PRR4, SLITRK5, CA7, HCN2, NMRK1, PIWIL4, C17orf100, RSPO4, TUBA1B, TAOK3, NT5DC3, GALNT16, UBL4A, NCS1, CBX4, SUGT1, PIP5KL1, PARVB, ACACA, ALKBH1, RUNDC3A, CRB3, SULF2, CBX5, ADISSP, CAMKK1, KCNAB3, AKAP10, CFAP119, CABLES2, DUSP14, ICAM5, HROB, FAM241B, DGKE, PTPN20, TOR1A, KLHL35, SPOCK2, AVP, LBHD2, SCYL1, TOP1, KLC2, CST6, TBC1D22A, SHC3, BRD3OS, ZNG1E, CA4, MLST8, RILP, CALCOCO1, NLK, EID2B, GID4, ADRA1D, FDXACB1, GLA, MLLT1, DOK5, ZNF331, TUBB8, MINDY3, MAPK6, GDE1, ZSWIM9, LMO7, CRIP2, CDYL2, MAP3K10, CNTN5, RBM11, POLR3A, KL, ZSWIM3, SMIM10L2A, LNX2, CDADC1, FAM133A, C11orf58, NECAB2, BCAT1, INO80C, EFTUD2, ZNF324, MNT, RALGPS1, MANSC1, MFSD11, TFE3, TBC1D8B, HRK, HS3ST2, VAT1, PPTC7, RIMS2, POLR2E, GFOD2, HDAC5, FAM156A, VTI1A, TBC1D25, RAB40B, BOLA2, KRABD5, GPR12, RAPGEF1, CBARP, MAPK8IP3, TMLHE, TMEM179, SLC9A7, INPP5A, ATOH7, EDC4, SH3GL2, AURKA, RABGAP1, MICAL2, PARP2, MAGEH1, FMNL1, VRK1, UBE2Z, U2AF1, BUB1B, FOXK2, CHST15, SLC25A41, MMP24, GPR176, ZMYM3, ELAVL3, TRIM9, NIP7, USP12, STN1, TRAPPC2, FASN, TSPOAP1, AMBRA1, SCN4A, CSNK1G2, MAFG, GRK2, MFSD12, KCNA1, NUDT21, CBX6, KLHL1, RASGRF1, NALCN, FLT3, ZNF549, PTER, PTPRA, URB1, C1QL3, C11orf68, CDIPT, CATSPERG, ERVK3-1, TPBGL, GLS2, TUBGCP5, RPH3A, CCDC177, ALKBH6, GCHFR, ALDH1A2, CACNG3, KIAA0513, PHLPP2, VPS51, HSD11B1L, CNFN, CMAS, NRBF2, DCUN1D2, ELL, TMEM35A, BAIAP3, PSMD12, ATP1A3, SKOR1, LOC102724594, CIPC, GPR107, YWHAH, SLC9A6, ANKRD13D, NR4A3, JPH3, WDR76, DIAPH2, WNT11, GINS1, IRS2, ZDHHC13, ELK1, TFF3, CRABP1, RAB6A, HS6ST3, GRK3, HBE1, BRMS1L, MLLT3, GAS7, CACUL1, IGFL4, AFG2B, TMUB2, PLD6, YIPF2, NRXN2, CAPRIN2, ZSCAN29, CDT1, PKNOX1, PMM2, CCKBR
Column: elife-70779-fig8-data2.xlsx-Raw_enrichment_results-Unnamed_358
Caption: of the adjusted p-value of each term. See also Figure 8—source data 1 and **Figure 8—source data 2**  Enrichment results of the genes in the consensus module (colored ‘turquoise’)

Genes (341): SNX32, ANO5, TMEM179, PORCN, CSTF2, ESRP2, NKX1-2, SUDS3, SLC25A25, CBX7, SLC7A1, NDUFAF5, ARNT2, ZNF821, CKS2, SNPH, FAM171A2, AACS, ESRRB, EFNA2, KL, SLC25A23, PKMYT1, BIRC2, PRKCG, FBXW8, USP12, CDK16, BCL2L10, DZIP1, TAFA5, CDKN3, SPRY3, ACOT4, CYP46A1, ZBTB45, TMUB2, RFC5, SLC38A8, TEDC1, NBR1, MAGEL2, PDE1B, LMTK3, OGFOD1, APBB1, CLCN7, SLC25A16, RPA1, DEDD2, SPTLC1, COPB1, ALKBH5, RRP1B, NOTUM, NANP, SGSM1, ATOH7, MEIOB, BRAP, AVP, CRTC1, CBFA2T3, C1QL3, UBOX5, TTLL12, AURKA, STX17, TCP11L1, ZNHIT2, ZNF653, UBASH3B, C2CD2L, MEX3B, APPBP2, TMEM59L, MZT1, MYCBP2, FAM156A, PNMA8B, OSTF1, SLC39A9, SYS1, TGFBR3L, WDR76, BICD1, RAB9B, NOB1, ALOX12B, RRAGA, CAPN1, KNSTRN, JSRP1, TTC9B, SLC37A1, EIF5AL1, PDZD4, ASPHD2, PPME1, CSTF1, GEMIN4, NIPSNAP1, EIF5, STRBP, ZW10, PRPH, DBNDD1, CENPN, PPP1CA, SLC38A6, ZNF267, LRRC37A2, KCNMB4, SYN3, IGLON5, LRP12, GVQW3, SIM2, ATG13, FGF14, ZDHHC22, NRIP1, MAP2K1, DCLRE1A, RGS6, TRIM69, GGN, TUBGCP4, NACC1, CEP170B, USP2, COL6A1, HMCN2, ERCC2, OXGR1, ASGR1, GAS7, DIAPH2, ZNF584, TMEM97, KCNA5, CTSA, BORCS5, ZNF658, ZNF839, PIP5K1C, ATRNL1, RGS9, L3MBTL1, ZMYM3, RAB40B, FBXL19, IRS2, BCL11B, SLC9A6, MANSC1, ANKRD29, RNPS1, HACD1, TSC22D3, RAB3D, GLB1L3, OCRL, SCO1, SSTR1, FLT3, ZSCAN2, ZNF416, CHODL, PANK2, EIF3A, SHD, RTL6, NHSL2, TBC1D3L, TADA2A, SYNJ1, SRP54, ADGRA1, CLTRN, MARK4, TSGA10IP, GPR173, CBARP, NSDHL, MAPK8IP3, USP20, ST8SIA1, TMC2, GCHFR, SLC39A6, U2AF1, IQSEC2, VPS26B, MCMDC2, CSNK1D, KCNB1, YWHAB, HSP90B1, ZMYND11, LDOC1, NPIPA7, GAS6, TM7SF3, USP51, PGS1, RORA, NMT1, CREBL2, KCNJ12, RRAD, ARMCX1, SLK, FOCAD, TBC1D8B, SETX, TMEM132A, TM2D3, GALT, AP3M1, PKNOX1, WDR5, ISM1, TRAPPC6B, TIMM8A, VMA12, KPNA2, G6PD, PIANP, GPI, MICU1, GAL3ST3, OLFM4, KCTD13, PRNP, EIF2AK4, RAP1GAP2, FZR1, ZNF575, PTGES3, ZKSCAN2, CTR9, GABRQ, SYT15B, GSE1, ATXN7L3, MTMR4, PNMA6A, SLC35A2, DRG2, PDZD7, TOMM34, FDX2, KPNA3, STXBP1, NCS1, SPAG4, PDZD9, PPP1R16B, KLHL33, DTX1, TSPYL2, ZNF382, PSMD13, MAPK3, ARHGEF7, FBXO3, MYO5B, GID8, MAP1A, OAT, MAP6, MARS1, CCDC120, LEO1, ULK3, TNFSF9, NECAB2, LONP1, ZXDB, USP7, HAS3, RASGRP2, FHIP1B, MIEF2, COL13A1, TXNDC16, CNIH2, ZNF132, DET1, MTHFD1, DPY19L2, SLC8A3, VPS18, BMAL1, MAP3K14, SEZ6L, PCNT, ANKRD13D, TXNRD1, CDC6, TMEM255A, DCLK1, SCN3B, TRAF3, TBC1D16, PRPSAP1, RTF1, SEL1L, CHRNA5, NCR3LG1, NEU3, ATP2A3, TMX4, TRMT6, NUDT14, PHOSPHO1, THAP11, NUMBL, DUT, PPP2R1A, QTGAL, NPIPB12, TIMM29, CHRM1, EARS2, CNTN5, FBXL20, POLRMT, DBH, RAI1, TSPAN7, PTMS, KICS2, TUBA8, SLC25A41, TEDC2, CBX5, LRRC37B, EBP, KLF16
Column: elife-70779-fig8-data2.xlsx-Raw_enrichment_results-Unnamed_359
Caption: of the adjusted p-value of each term. See also Figure 8—source data 1 and **Figure 8—source data 2**  Enrichment results of the genes in the consensus module (colored ‘turquoise’)

Genes (343): SPHK2, HS6ST3, MYO5A, DGAT2, GNPNAT1, HS3ST3B1, ARHGDIG, TRPC6, ATP1A3, DENND1A, SPATC1L, MAPK8, ERCC2, CACNG4, POLR1G, DIP2C, IARS1, TSC22D3, KLHL1, SYN1, TESC, TIMP2, MAZ, MOV10L1, PTPRR, CEP170B, ZCCHC3, MN1, MAPK6, GPR173, ZNF324, PHF24, HLCS, ADAM21, DOC2B, PPM1E, BEGAIN, PLEKHD1, MLLT1, NUP93, YBX2, HES7, KLF5, TPBGL, NDFIP2, ZFPM2, GLCE, KNDC1, MYO15A, CABP7, VWCE, L1CAM, FGF13, TPM1, NEUROD2, ZNF41, SLC24A2, CDC50B, HINFP, RPUSD2, HACD1, CALCA, FGD1, MDGA2, U2AF1, LZTS3, VPS39, SFXN3, TOM1L2, ZIK1, PPIP5K1, PIGS, DOC2A, AMN, BCAS4, CSTF1, SLC7A6, SPIN2B, ARHGEF7, TBC1D24, TBC1D25, ASS1, PAK5, KCNS1, MTUS2, SFTPA2, RRP1B, TMEFF1, BORCS5, MATK, RHOV, RNF24, NDN, INSM2, RASL11A, NCAM2, SPATS2, FBXO3, PITPNB, IFNAR1, IKBKG, WFDC2, DUOX2, DPF1, PGM2L1, GRK3, CSNK1G2, GLB1L2, PHF20, PSMD7, ARSG, MAGED2, GLA, TOP1, AFG2B, MCU, KCNJ11, NGB, C8orf34, VSIG10L, ARMCX3, C2CD5, GRIA4, ZNF132, ADPRM, LINGO3, PDXK, SGSH, LYPD5, SORCS3, LRRN4, AFF2, SUGP2, UBE2O, RTN3, HECTD4, GNG7, ACSL4, DDX21, CACNG7, B4GAT1, PWWP3B, MFSD12, DDX54, PIP4P1, MED21, EIF1AD, CMIP, NRSN2, CPEB1, ADAM11, PTMS, B9D2, SYNGR3, GRK5, CHAMP1, CAPN5, DUSP14, ZNG1C, VAMP1, ZNF48, IRF2BPL, MBD1, NIPA2, TMEM132B, KLHL26, FAM209B, SLC23A2, SACK1G, CYB561, COL5A1, PPP1CA, HAPSTR1, DUSP3, THY1, FBXO31, ATP6V0C, NTRK3, FASTKD5, MESP2, MACROD2, SIRPA, CABYR, NBEA, SLC25A16, IL17RA, SMARCA4, SLC7A1, IL34, SPOP, XPOT, CAPRIN1, GFRA1, P3H3, TIGD3, USP25, FANCF, XKR7, PRIM1, CHTF8, KIF5A, ATXN7L3, CPNE7, SH2D3C, CALM3, SYNGR1, MYBBP1A, ABRAXAS2, MEX3B, KLHL9, ATRNL1, IER2, EFTUD2, ARHGEF9, COPS2, VMA12, GLOD4, FGF22, EEF2K, RUNDC3A, ZFY, NPIPA9, PPP1R1A, RAC3, TOMM34, TEX30, CHRNA4, ARHGAP36, FLRT2, MOCOS, DLEU7, AP1S2, DPH1, HMCN2, TRIM3, CAPN1, TTPAL, ADCYAP1, BRD3OS, BTBD6, PTPRA, PIM2, TP53TG3D, NOPCHAP1, GCH1, WSB2, EML1, PDE1B, MAPK8IP3, DIRAS2, TSC1, AIFM2, CRTAM, CHRNA3, RTL5, STAM, WDR4, PNMA3, ZNF213, EDC4, UBL3, ZNF878, DNM1L, CTXN1, MAP4K2, PTGES2, ARL17A, SEC23A, TUBB4A, ZNF410, CCKBR, ECSIT, NUP50, HAP1, SLC9A5, LARGE1, C1GALT1C1, TBCD, TSPYL2, PNCK, ZNF526, ZNF335, ZNF468, ZNF668, PKD1, CCNA1, CADM1, BAHD1, KDM8, TRAF3, RFK, PNMA6F, TP53BP1, FSD1, UBFD1, GPR179, BTBD10, ZNF778, PCDH19, BAG5, TMEM191B, MAP3K14, CKAP5, NRGN, NOS2, NKX1-2, TRIM37, MBTPS1, GPR107, CREBL2, EIF4G2, FOXK2, APC2, C17orf75, TVP23B, SF3B2, RAP2A, CRHR1, ZBTB25, THYN1, TEX29, FAM219B, EFNA2, MPPED1, ZNF503, CHAC1, CRB3, PRR36, AHNAK2, GPR19, RIOX1, AAGAB, EBP, TXNRD1, SPRED3, TBC1D10C, CARM1, FXYD7, PKP3, WDR45, BICDL1, NONO, P2RX5
Column: elife-70779-fig8-data2.xlsx-Raw_enrichment_results-Unnamed_360
Caption: of the adjusted p-value of each term. See also Figure 8—source data 1 and **Figure 8—source data 2**  Enrichment results of the genes in the consensus module (colored ‘turquoise’)

Genes (332): SOX1, KIFBP, WNT11, ADNP, EID3, CENPP, GPR19, CCDC157, DEDD2, OXR1, GID4, ZNF385C, RASD2, PANX2, WDR13, YIPF2, SLC30A4, RAB35, CRIP2, TRHDE, UTP4, SUDS3, ELK1, GPR162, RRP1B, DLK1, PIP5K1B, GRIK5, RASGRF1, SEZ6L2, DNAJB5, PRKCG, IDS, TMC2, KREMEN1, KCNQ2, ARMCX1, BTBD6, KBTBD6, CREBL2, OTUD5, POLD3, ADAMTS13, UCHL3, SLITRK1, LBHD2, PKD1, PNPLA3, PRDM12, KIF23, ACE, ZNF286A, APC2, FBXO34, ZNF689, TEX29, RAB26, MIEF2, GDI1, TBC1D10C, AHNAK2, PGAP6, GALC, MSANTD4, MBD2, GCNT1, ARMCX2, ABCC8, RAE1, ATP2B3, ACAD8, PNMA6A, CDH3, INSC, DYRK1A, KCTD1, NLK, CSTPP1, SPINT2, UBL3, PPP2R5B, ESRP2, SPPL2C, TMED8, ERCC6, CACNB2, PRNP, BMAL2, GATD3, DACH1, ZNF69, DBP, STRN4, MAGIX, SPTB, TBCD, HSPH1, KAZALD1, RNASEH2B, NEURL4, LARP4B, KLHL35, GNB3, AVP, PSPN, GALK2, ZFR2, CDKN1B, SUPT16H, DKC1, AMN, RPH3AL, INPP5F, CDK5R1, PAK1, DDX54, PNMA1, SGSM2, TLCD3B, JPH3, SLC12A5, PITPNM1, CPNE7, ECD, HEMK2, MPP3, CRTC1, DNAJC28, CDS2, HSDL1, CIPC, AP3B2, AMER1, NMT1, PLK5, LDOC1, TBC1D8B, SVIP, RAD51, TIGD3, RPP25, B3GAT1, ZNF215, XKR9, GDPGP1, GSG1L, ASS1, SPATA2L, TSPYL2, TRMT2B, UBQLN2, CHP1, TUBGCP2, BCAT1, ARPP19, CAMKK1, ASPHD2, PIP4K2C, MAB21L1, PDPK1, ST6GALNAC6, SLC25A45, TRIM37, MPND, SLC26A11, ARMC6, PDHX, ATP6AP1, NRSN2, ZPR1, CITED1, MBNL2, PKNOX1, PITPNB, TUBGCP5, ZNF563, BCL2L10, CEP126, BFSP1, PIP5K1C, CTSA, OLFM1, DGCR6, MTHFD1, MBTPS1, OR1F1, DEGS2, KAT14, CDR2, RUNDC3A, ITFG1, GNS, GSK3A, FAM117A, CALB2, CKMT1B, SLC29A2, ADAMTS10, TMPRSS9, TRIB3, ZNF219, CYGB, CAPRIN1, MGAT3, COPB1, ATP6V0C, DIRAS1, JHY, PSMD12, ANXA11, NCS1, SYAP1, ARL2BP, TMEM132C, PLPPR1, DNAAF2, MAGEH1, CCDC177, C12orf75, GLG1, RINL, MLLT3, KCNH3, EFTUD2, DLGAP4, IPO5, RMI2, DUS1L, DMWD, APBB1, ADAD2, FAM161B, BMP4, SRSF6, PACS1, POLR1G, MRM3, FAM222B, MMP21, SYT7, RPUSD2, MEIOB, MISP, DNMT3B, DCTN5, SORCS1, ZFTA, PPP1R1A, FADS6, CACNG8, PSMD3, LPIN2, ABCG4, LRRC20, VAMP2, DNM1, PLPPR2, NSF, CSNK1G1, TBC1D25, TRIM72, CANT1, CST6, GALNT18, YPEL2, DCX, PPP1R13B, FHOD3, TMEM62, STK26, SPMIP5, IFFO1, STAM, SERINC3, ANKRD52, RALGAPA1, ADAM20, YARS2, TUBB4A, NOS1, B9D1, ALOX15, PEX26, PKNOX2, RITA1, PIGT, ZSWIM4, ZNF324B, CPEB1, GRIA3, VPS18, GABRB3, SACK1G, ARHGEF9, SPTLC1, LMNTD2, LZTS3, GRIK4, POLR3F, ZNF233, UNC119, WDR5, FLT3, CCT8, KCNMA1, TMX4, FAM171A2, FGD1, CAMSAP3, TRAPPC6B, CDKN2A, MAP1A, LHX2, ACSL4, ZNF610, SOCS7, WFDC2, MAP2K4, SDR9C7, DNAAF9, TBC1D30, PALM, PCNT, DDX21, BTBD2, SNAPC2, EFNB2, LRRC36, RAB22A, PROSER3, ZNF530, C15orf61
Column: elife-70779-fig8-data2.xlsx-Raw_enrichment_results-Unnamed_361
Caption: of the adjusted p-value of each term. See also Figure 8—source data 1 and **Figure 8—source data 2**  Enrichment results of the genes in the consensus module (colored ‘turquoise’)

Genes (336): TRMT6, RUSF1, LBHD2, RBFOX2, NAB2, DRG2, TMEM63C, VCP, MADD, CATSPERG, CFAP410, TSC22D3, ZNF821, PLBD2, MINAR1, SLC23A2, CSNK2A1, CALCA, VAPB, MZT1, EIF5, EYA1, CS, PKP2, HSPA8, CRK, MEIOC, DNAAF9, ARHGEF25, MYCBP2, WIF1, TXNDC11, ZNF774, IQSEC3, HSD11B2, ASIC2, ALDH1A2, FAM171A2, ATXN7L3B, ZNF180, CACNG8, CIAPIN1, RFC5, USP5, KBTBD7, CIC, TACC2, ZNF335, IARS1, MIEF1, AIRE, TBC1D30, MAP2K5, BTRC, SKIDA1, PDZD4, USP10, TIMM8A, XRRA1, P3H3, SLC35F4, UBE2L5, SAMM50, FGD1, PRR36, CDH22, SPIN3, USP51, ACBD4, DTWD1, BEX5, KBTBD3, UBOX5, AKAP10, PABPC1L2B, MED16, SPIRE2, MAP6, TRIM3, U2AF1, FAM234B, CDHR1, CACNB2, DEDD2, SBK1, MLST8, RTF1, SACK1G, PGAP4, PRRG3, PITPNM1, ATCAY, JAG2, TNFSF9, USP2, GLT1D1, HS3ST2, METTL15, STT3A, NUAK1, UROS, LASP1, PNMA6F, ESYT1, FXYD6, KPNA2, GPC3, TTC19, RBBP9, RAB26, NOP56, RAD51, WNT3, MTUS2, ARMCX2, GART, RBBP7, ALDOC, ZNF526, CAPN5, SSTR1, MAPT, PCSK1N, CRIP2, CKMT1A, DENND6B, MN1, MNT, CTSA, ELAVL1, RPTOR, PDHX, COQ6, B9D1, F7, PRPF40B, CLTC, GNAS, SPOCK2, FBXO33, KLHL42, IPO5, GATD3, ZNF630, HMCN2, ADAD2, TANGO6, PTMS, TIMM29, LHB, ATP9A, ZNF287, DLK1, VPS53, GPR19, PLK5, ADAM12, POLR3A, HSPA12A, HOMER2, ATP2A3, SPATA7, MISP, PRDM15, ZXDB, PPIP5K1, TUBA8, CDKN1B, FKRP, MYADM, BRCC3, DCLK1, MSL1, KLHDC2, LRFN3, MAPK8IP2, PRDM12, NCR3LG1, TOX2, RSPO2, MPP2, SRXN1, INTS6, C12orf75, ZNF484, ADISSP, NECAB3, TNK1, GNG7, PRUNE2, B3GLCT, ELAVL2, SRRM4, FIBCD1, WDR44, XPNPEP1, RWDD2B, SLC2A6, XIAP, COMMD3, COL5A1, DHPS, QTGAL, PLCB1, SPINDOC, ZNRF1, SAMD15, TEDC1, PFAS, GLTPD2, TMEM97, UBL4A, RASL10A, IL17RA, PPP1R3E, PABIR1, SCAMP5, LMO1, PRKCB, FBXW9, GRIPAP1, BIRC2, ZNF48, WDHD1, HOMER3, CBX8, HSP90AA1, CALY, SCAI, KATNAL1, ZNF134, KLC2, SYP, GNB5, SLITRK5, KLHL9, SLC25A23, TBCEL, ZNF410, EPOP, CSNK2A3, RASSF7, TDRD9, GLB1L3, CTXN2, HK1, TIAM1, ZNF556, ZC4H2, KRAS, OPA3, PIP5KL1, SUPT16H, HSDL1, KLHDC4, BEX1, PHKB, FLYWCH1, AP3B2, PLA2G15, GABRA5, KCNH6, NR2E3, PALM3, ZNF263, KLHL13, ELAVL3, GAL, NALF1, POLR3F, FLOT2, AKAIN1, WDR37, TRIB3, RAB11FIP3, GCHFR, AQP11, ATP6V0A1, JMJD6, STK24, MYPOP, RAB15, FASN, CCNDBP1, GDE1, SYNGR3, ARHGAP28, ZNF562, UNC45A, OGDHL, DNAJC9, NDN, NPAS4, SLC8A3, SPATA2L, DGCR2, PIF1, PLPPR3, SF3B2, DAGLA, GOLGA2, RAB27B, PACS1, LILRB5, CDCA5, JPT1, KCNC1, KIFBP, ZBTB25, SEC14L4, GVQW3, SCYL1, FBXO27, MAPK3, SLC25A42, TTC9, KAT7, MATK, CD99L2, NDRG3, GDPD1, CFAP119, CDH2, AMER1, UBXN6, SIRT4, CELF4, NIP7, KCNK15, FJX1, ZNF324, RITA1, SOHLH1, REXO1, JSRP1, EEF1A2
Column: elife-70779-fig8-data2.xlsx-Raw_enrichment_results-Unnamed_362
Caption: of the adjusted p-value of each term. See also Figure 8—source data 1 and **Figure 8—source data 2**  Enrichment results of the genes in the consensus module (colored ‘turquoise’)

Genes (337): P2RX5, RTL1, NMRK2, OR2C1, TRMT61A, ASS1, ARHGDIA, ARMCX1, GLB1L2, CYP2E1, LRRC37A2, NUDT14, FAM234B, TMEM179, MRPS16, LIN52, ARHGEF9, LIN7B, MYO16, PAK1, GGA3, ZFP64, HPRT1, TRAPPC6B, TMED6, CASKIN1, SLC43A2, RIC8B, SPIRE2, MYO15A, CCSER2, TIAM1, FJX1, BBC3, CENPP, CAMSAP3, USP31, UNC119, NF1, VPS13A, ADISSP, SC5D, GABRG3, GCHFR, PDXK, ADAM12, ZFP92, GPHN, SLC25A25, ARMCX5, VCPKMT, EPB41L3, SPRING1, AIRE, BTBD1, SLC37A1, AKAP5, C11orf68, PJA1, PSMD7, KCNMB4, ZBTB45, TLE6, SCRT2, PLCXD1, TMEM132D, PITPNB, ACR, CENPV, PARVB, TMED8, TIPE1, WFDC1, CCDC144A, POLR2A, TP53RK, ARVCF, SUGP2, MINK1, GSK3A, THOP1, ZNF830, SLC22A17, YEATS4, BORCS8, SKIDA1, UBE2G1, ADAM11, ZNF317, MFSD11, MED16, EXOSC2, SUDS3, HK1, SLC27A2, EIF5AL1, PGP, MIP, B9D1, ARFIP2, TCF25, NUAK1, SLC35E4, GSE1, HAS3, PTRH2, ENO2, MICU1, TFE3, KIF21A, SEC23B, MAP3K9, VPS51, PIN1, LTK, CIT, SMARCA4, SRXN1, GRAMD1B, SLC7A1, STMN3, NLRP2, TRIM66, FBXO34, TRPM2, LSM12, PLEKHA1, ITPKA, COMMD3, NEU3, PLPP7, SLC12A5, DOK4, DCAF12L2, ZC3H7A, RAB2B, FOXRED2, ZFR2, ALG8, DZIP1, SMNDC1, KCNJ11, SNX32, PDCD7, YWHAB, EPS8L2, KISS1R, CKMT1B, QPCTL, TMEM121B, EIF5, THY1, FAM161B, CACNG3, ADAD2, WDR44, INSC, DPCD, ZNF526, WDR76, SCML2, TOMM40, WIPF2, TMEM266, ACSL4, TACR2, KLF5, LONP2, PLBD2, B4GALT6, USP47, OLFM1, ADPRHL1, P3H3, L1CAM, ZNF335, SCN4B, DUT, FOXK2, ARSG, VWA8, CORO2B, TM7SF3, TMEM74, GRIA4, AP1B1, G6PD, ITGA3, CLTCL1, PLXDC1, SPIN2B, PFKP, ADGRL1, DBF4B, UNC13B, MSC, NSDHL, NEDD4L, TEDC1, GGN, FBXW9, TGFBR3L, CACNA1I, NXPH4, VMA12, PKD1, PAK5, DOP1B, KRABD5, PABPC1L2A, TDP1, LSM14B, UNC45A, MYO5A, CNIH2, PORCN, VPS18, RAB40A, GLOD4, SLC35A2, ADAMTSL2, EIF3C, STK24, GNAS, MARK2, FANCM, ADCYAP1, FASTKD5, MAST1, CAPN5, NDFIP2, CDS2, HSPH1, INSYN2A, RAB40C, SNRPN, KLC2, PTF1A, FITM2, TM9SF2, YPEL2, SLC24A3, HYLS1, BEX5, PIP4K2B, MBOAT7, CELF1, MAGED2, UBQLN2, ZNF653, ZNF671, GSG1, TIMM50, PELI3, KCNA4, ATP6V0D1, BMP2, REXO5, TRUB2, SLC7A6, KCNT1, RAB12, FAM222B, RNF112, MEGF8, ZSCAN29, LZTS3, CACNA1F, RORA, NDEL1, ALKBH6, WNK2, CCNA1, ZNF48, GNG7, UBE2L5, SENP8, PIM2, PACS1, PLPPR3, APBA1, HOMER2, TUSC1, ASIC1, MIS18A, PARG, TUBB4A, PGRMC1, PNMA3, TBKBP1, GATC, USP5, DGAT2, RNF41, CFAP119, RCCD1, COASY, FTSJ1, CDT1, ZNF839, HSPA5, PDZD8, ZC4H2, CDKN2A, LENG9, NOVA2, SERGEF, PTHLH, ARMH4, NIPA2, ATP7B, KLF16, FEN1, RPRML, DCUN1D2, KREMEN2, CBX4, CCDC47, KCNC2, ADAM21, KL, FBXL19, FLRT2, TESMIN, ARNT2, AASDHPPT, RNF20, ZFP1, ERC1, MAP1LC3A, LRRC4C, CDC25B, CDH22, ACTR5, HEXIM1, ARK2N, SPRN
Column: elife-70779-fig8-data2.xlsx-Raw_enrichment_results-Unnamed_363
Caption: of the adjusted p-value of each term. See also Figure 8—source data 1 and **Figure 8—source data 2**  Enrichment results of the genes in the consensus module (colored ‘turquoise’)

Genes (332): SCN4A, RBP5, FAM110A, CYP2E1, SEPTIN6, TM6SF2, WASHC2A, CDKL1, TUBGCP5, KREMEN1, SLC27A4, GPR158, B3GLCT, GALC, PITPNM3, HRK, TRIM69, TP53RK, B4GALNT1, TLK2, GSK3A, AR, SRRM4, INSM1, DKC1, SYNDIG1L, TIMM10B, PTRH2, KLHL35, SMIM10L2B, USP35, PPP3CB, CKMT1A, RNF112, GRIN2B, ZMYM3, NSF, BCAS4, CBFA2T3, TCEAL1, PTPRE, BTBD6, CEP170B, SPTB, CBARP, SMARCD1, IRS2, FBXO31, AMER1, TNPO2, DACT1, DNAAF9, EXOSC6, SOHLH1, KLC2, TLE6, HS6ST3, RAD51D, FAM120A, RAB3D, SPRYD4, CYP24A1, ZNF287, NEFH, HEXIM2, RIMBP2, G6PC3, KPNB1, FAM241B, ATCAY, STX1B, FLOT2, MYADML2, TANGO2, KATNB1, CACUL1, PEAK1, RNPS1, DTWD1, ALG11, WDR45, RCN1, LTK, TTC9, PTF1A, GABPB1, TRAF3, AKAP10, HACD3, LDAF1, EDN3, LRRC4C, BEX5, GUCY1A2, TMEM25, DDRGK1, EIF4ENIF1, RAB40B, CNFN, ABCC8, GSS, R3HDM2, ACBD4, FAM163B, TOX4, GP6, PRDM12, TPM1, KBTBD6, ZDHHC24, KLHL42, OTUD5, PNCK, CNIH2, ARPP19, SEPTIN5, LRRC37B, ZCCHC3, SIM2, ANKRD52, WNT11, TVP23B, MLST8, TLE4, ADAM11, ANKEF1, LENG9, SMPD3, MPP1, NBEA, CHTF8, NCR3LG1, NOVA2, GLCE, COPS2, MGAT5B, RPAP1, SLITRK1, NAPG, RCCD1, API5, CFAP410, EIF2S1, SLC16A2, SCN3B, CEMIP, WDR44, TMEM145, PAK1, PGRMC1, SORL1, MYBBP1A, SAMD15, RHOV, UCHL3, HSP90AA1, AIRE, SLC25A17, CDC6, CSNK1G2, DUSP5, ZNF529, MEIS3, ELAVL2, INSYN2A, SSTR2, MRM3, CACNB1, TRMT6, SLC12A5, ZNF484, TUBGCP4, CHAC1, FBXO33, RAB26, RSPO4, C10orf88, ARMCX5, SELENOV, SLC24A3, MRPL10, BTBD1, USP51, PSMC1, GPRASP1, RHBDL1, MC1R, ZNF267, B4GAT1, CACNG2, KCNS1, HEATR3, ARHGAP28, COQ6, KBTBD4, PRC1, GAS7, COMMD3, MEAK7, EBP, SS18L1, B3GAT1, SNCG, USP27X, CAMSAP3, PLAA, LASP1, TINCR, PLCB1, MDGA2, ZNHIT2, RUSC2, CAMSAP1, R3HDM4, BAG5, GEMIN7, NIPA2, RCOR2, RILP, ZNF689, SUMO3, EVPL, MLX, GRIK4, ATP2B3, ECSIT, BOLA2, RGS6, C19orf73, LPIN2, NUDCD1, PRR36, ATP2A3, RIMS4, C11orf68, PARP6, BTBD2, OCRL, PITRM1, GRIN3A, SNURF, CHIC1, ZSCAN2, SHISAL1, PLD6, UBL3, PANK2, AKAP8, CEND1, CABP1, PTGES2, TM9SF2, POLR3B, MAPKAP1, PPP1R12C, DDX25, NPM3, PNMA8A, DNAJC5, PIGS, ZFP1, PTGIS, STAU2, CARMIL3, GNB3, ZXDB, TNFRSF11A, PPP1R16B, CCDC91, SNAPC2, CDC25B, PORCN, PDK2, ARMH4, GDI1, CFAP61, RSL1D1, CDKL5, DKK3, GAS6, ARK2C, ABTB3, INCENP, ARMC6, SYCE1, SLC2A13, TLE5, SGSH, PCCA, FIBCD1, VAT1L, MCU, ZNF562, ZNF174, KLF9, PKMYT1, THOC5, SPRED3, ANXA11, ARHGEF9, PPP1R3F, EEF2, CARMIL2, ENO2, HUNK, POMT1, MSANTD4, URB1, PEX26, SPTY2D1, PKNOX1, IGHMBP2, ASMTL, GSG1, DGKH, MED16, NRIP3, RAB35, PTPRR, RAD23A, GAREM1, OSBPL8, SCRT2, EARS2, TSGA10IP, ZNF814, ENTREP2, SENP3, AQP11, SHFL, WNT5B, ZKSCAN2
Column: elife-70779-fig8-data2.xlsx-Raw_enrichment_results-Unnamed_364
Caption: of the adjusted p-value of each term. See also Figure 8—source data 1 and **Figure 8—source data 2**  Enrichment results of the genes in the consensus module (colored ‘turquoise’)

Genes (336): DAAM1, AKAIN1, SNAP25, CDHR1, CA12, ASXL3, TMEM145, TMEM191B, FBXW8, OTUB1, NIPSNAP1, SORD, PPP1R37, PANK2, TRIB3, ARSL, NAA20, AP3D1, ALKBH8, RBM20, PHLDB3, KCTD14, RLIM, PLXDC1, TBC1D25, FAM110A, USB1, NUDT10, NALCN, GABRA5, BCAS4, AQP11, LRRC57, CASKIN1, FBXL14, ZNF213, ZNF263, TUBB3, TK1, EID2B, TMEM250, DCAF11, DNAAF2, ST8SIA5, PTHLH, DUOX2, LTBP2, KRT17, EIF3A, RNF24, GAD2, ARHGAP36, RIC8B, FAABTP, DACT3, ITPKA, MAP2K1, SLC2A14, IGSF22, DNASE1L1, RDH13, ZNF778, CTSF, GALK2, PIGT, HSD11B1L, ICAM5, ZBTB7A, MTRF1, PGRMC1, CBLN4, HEXIM1, HRH3, PARP6, PSTK, ZNF839, ZC4H2, PNMA8C, RADX, POMT1, CALM1, STAC2, NACC1, FMNL1, DNAJC9, PCCA, GABRB3, RPGRIP1L, GPRASP1, GRIN2B, DHRS13, TMOD2, EBP, TDP1, ZNF668, UBASH3B, NF2, ZFAND5, KCNB1, L3MBTL2, GRIPAP1, MICAL2, ANKEF1, FXR2, LIN7A, CS, ALOX15, GLE1, CDH3, TBCEL, PRSS8, CCDC144A, EFNA2, KLLN, AMN, TESK1, SLC29A2, UBFD1, TMTC1, AHNAK2, VPS39, UNC119, SAMD14, TCP11L1, C1QTNF4, TCP10L, KCNJ11, MYZAP, RAP2A, PTPRT, ATRN, PLCB1, GID8, MAP2K4, RIC8A, AKAP11, H4C16, DBH, AP2B1, CFAP119, TMEM229B, LRRC37A3, SHFL, HS6ST3, SLX9, SLC8A2, DCAF4, MAP3K9, NEXMIF, INHBE, HSD17B12, GP6, DNM1, UNC119B, IL34, ZNF215, TLE5, MAP3K14, TIMM22, MPP1, TM6SF1, HDAC5, SV2B, PTPRE, INPP5F, SOX1, ZXDB, TUBGCP5, RETREG3, USP10, GLS2, BTBD2, NARS2, CNTN1, CHAMP1, KATNAL1, CILP2, ZNF597, SLC26A11, MAST1, ANO1, GNA11, SLC27A2, ASAH2B, INSM1, RTN4RL1, CNMD, CELF5, SLC47A1, USP22, PTF1A, CIT, RYR1, TBCD, PNCK, LOC122526780, CFAP410, ADNP, EEF2K, LMO7, PISD, PGP, WSCD2, LIN52, EIF1AD, SLC25A42, TESC, FRMD3, DACT1, MMP17, ZNF382, PTPRM, SNAPC2, JMJD6, CELF6, ABHD12B, RGS9, TMLHE, ERC1, TUSC1, CAPN5, MARCHF9, SPNS2, SYCE1, PPFIA3, CAPN1, SLC25A22, SMIM10L2A, PDHA1, INTS5, NPIPB12, ALDOC, NOTUM, ZNF169, USP5, PDXK, CA4, GNAL, LINGO1, AKR1E2, CDON, MAGIX, NONO, TMEM74B, NSMCE3, GATC, NAPB, STS, RHBDL3, VPS33B, SACK1G, TPCN2, ABCA3, HLCS, TLNRD1, YWHAB, RAI1, LRFN5, VPS18, GPRASP2, MMP24OS, PARD6A, FKBP1A, NALF2, ZNF544, WNT3, IL11, JPH3, ZNF69, SP6, NOLC1, ELAVL3, DCLK1, ZNF592, UTP4, UPF3B, COG1, KCNT1, PBX3, PVALB, ZNF512B, SYBU, GNB1L, GPHN, WIZ, RAB39B, CSRNP2, EBF3, CDYL2, AP1B1, AMER1, RTL6, FBXL16, CTXN1, DGAT2, GSPT1, TMX3, IPO7, REM2, DNAAF9, THNSL1, HS3ST4, LSM14B, CNFN, B4GAT1, WNK2, KBTBD3, LIAT1, AHSA1, PPP1R13B, ARCN1, EFTUD2, ITFG1, FRY, KISS1R, SMC2, SCARF2, SEPTIN6, RAPGEF1, KCNC1, USP27X, COL13A1, AQP7, R3HDM4, PRR36, NRGN, NMRK2, CACNB1, KL, CNIH2, MIS18A, CRIP2, TP53RK, UBE2W, EXOSC2, CAMK2G
Column: elife-70779-fig8-data2.xlsx-Raw_enrichment_results-Unnamed_365
Caption: of the adjusted p-value of each term. See also Figure 8—source data 1 and **Figure 8—source data 2**  Enrichment results of the genes in the consensus module (colored ‘turquoise’)

Genes (332): ZSWIM9, NDN, PRSS36, RPRML, TRHDE, OXGR1, NAPB, TIMP2, LRTM2, DYRK1A, ULK1, GSPT2, DUOX2, DLG3, ATRN, FMNL1, FTCD, PIF1, POU6F1, ANGPTL6, RSPO4, SRSF6, NECAB2, MIP, RPS6KA5, PJA1, RTF1, CDH24, SLC35F2, PNMA8A, DDX6, GPRASP2, ZNF575, MAGED4B, ADARB1, KIF5A, ENO2, KIAA1549L, KL, MMP15, TANGO6, ANO1, DRG2, PTPN5, NIPSNAP1, MLST8, LRRC57, SIRT3, CSTF2T, GABRA5, RIC8A, ZNF878, CALML3, CAPN12, FGF14, RTL5, FASN, FAM120A, GOLGA2, SEC16A, EPS8L1, CA9, RORA, TEDC1, MMP24, ZSCAN2, SHISA9, CTIF, ZNF584, MAPRE2, FLRT1, TRAF3, FADS6, FBXO21, GART, ENOX1, CHRNA7, TGFBR3L, CHST15, PPFIA2, PWWP3A, GABPB1, KCTD14, QTGAL, STAC2, GPR158, CCSER2, PAK1, TDRD9, CCDC157, TRPM2, RNF128, ST8SIA2, BICDL1, TESC, GATD3, PARP2, AP2A2, MYCBP2, KCNJ12, TOMM34, STRN4, BRD3OS, C9orf40, OR1F1, RNF113A, EIF2S1, GSE1, BEX1, LTK, PKNOX2, THNSL1, RANGAP1, RTN4RL2, UBE2S, SAMD10, ADNP, AQP3, ISM1, ERCC6L2, DAAM1, RGS9, MEGF8, APPBP2, SHROOM2, BBIP1, PIM2, HPRT1, KLHDC4, HEXIM1, PLD6, PCDH8, PPHLN1, PPP1R9B, CD82, CPNE7, PDZD4, SEZ6, FKBP1A, ADISSP, FIBCD1, UPF3B, BMAL1, ASGR1, CCNA1, ALG8, RAPGEF1, CACNG4, EBF3, IPO5, TRIM9, ADRA1D, ARHGAP44, SYNDIG1, AASDHPPT, MYBBP1A, HAUS2, MAGEE1, POLR2E, DGCR6, FBXL19, MAP7D2, CHP2, MEX3B, DPF1, CACNA1F, CABLES2, EIF5, IPO4, CDR2, TCERG1L, MAZ, CYP27B1, TK1, DNAJC28, NALF2, PLAA, CSNK2A1, RILP, RTL10, PHKB, RALGPS1, AKAP10, NSMCE3, FARSA, MLLT1, SPTY2D1, FZR1, SEL1L, SHD, EEF2, SIRPA, CAMSAP1, F7, PCBP3, CCDC87, MAPT, UNC119B, BORCS8, H2AJ, AP3M1, ENDOV, SNAP25, GRK5, VAC14, ECSIT, LBHD1, NIPSNAP3B, LCTL, JSRP1, JKAMP, PTGIS, PAK5, H4C16, PRSS8, TMLHE, CCDC91, ZGLP1, FANCM, ARIH1, ALPK3, ATRX, SGSM2, PRDM4, UBE2L5, ABCC8, PTGES3, TBC1D25, TFE3, FBXL14, IER2, LRRC20, SS18L1, GFOD2, TUBG1, SPPL3, ADAMTS10, NUP50, SART3, EFNB3, RNPS1, SPRY3, TUB, EPB41L3, B4GAT1, KIAA0513, TACC2, CTR9, CDH13, CTXN1, C17orf75, SCAF1, KLHDC2, WFDC2, MAP3K14, AFG3L2, ANKRD26, BLOC1S3, ZNF93, NPAS4, JAG2, SLC2A3, CACNB1, HSPA8, LEO1, SC5D, CCNF, GDI1, SETX, CSMD3, MINK1, NLRC3, FLOT2, AP1M1, SPTAN1, SLC29A2, SEPTIN6, PANK1, TENM4, DOK6, DEF8, SLC30A4, MOCS3, TMEM70, STMN3, ARSF, ELOVL3, ARG2, GNG13, SIPA1L1, FBXL20, NALCN, MRPS16, VPS53, ZC3H12B, ACOT4, NIP7, KCTD17, KCNH4, RAE1, CALM1, NFE2L1, FAM222B, TIGD7, IDH3A, CAPRIN2, FOXJ2, SLC9A6, AREL1, NF2, KISS1R, PHLDB3, MTCL1, SULF2, KRTAP5-7, UBQLN1, KLHL22, NBEA, FTO, TIGD3, RASL10B, AFG2B, VWA8, HROB, RPUSD4, CST6, GVQW3, SBK1, LTBP2, RNF112, DEPDC5, DYRK1B
Column: elife-70779-fig8-data2.xlsx-Raw_enrichment_results-Unnamed_366
Caption: of the adjusted p-value of each term. See also Figure 8—source data 1 and **Figure 8—source data 2**  Enrichment results of the genes in the consensus module (colored ‘turquoise’)

Genes (334): C12orf43, PPP3CB, ARVCF, RAP2A, SETX, EDC4, HAUS2, TMEM179, INPP5F, ZNF169, SLC12A6, ZFR2, RIC3, NUDT14, PRMT1, KCNG1, DACH1, GBF1, SHF, MAGED1, AMN, CEP76, KIF20B, DNAJA4, KRTAP5-9, CDT1, GGNBP2, TMEM143, PRKCB, GLOD4, CBARP, PGP, ACYP1, GNG2, RNF121, AGTPBP1, RPAP1, FGF13, DGKH, BAG5, SHFL, WSCD2, SIRAL2, HAPLN4, SPAG4, STT3A, MNT, ZNF69, JKAMP, SLC29A2, CACNA1C, ZNF430, FLOT2, KLHDC2, EFNB2, DIPK1B, BBS4, SERP2, SF3B2, NHSL2, SPOCK2, ZNF367, YBX2, MYO5A, SYT5, STXBP1, AKAP10, PPP1R12C, SCEL, GUCY1A2, BTBD10, CDK5R1, MYO15A, ASB16, PMEPA1, TBKBP1, PPP2R2D, MARK4, EPS15L1, RDH11, ACOT8, CACNA1A, APMAP, RNF113A, INO80C, BECN1, TASP1, SLC30A4, NPAS4, ELAVL1, SLC5A3, RTN1, SEC14L6, UPF3B, PSMC4, DHRS13, SPIRE2, SNAPC2, TCEA2, RPS6KA6, MOCS3, CCNDBP1, ADCYAP1, FBXL20, ZNF503, SNPH, M6PR, TAL2, HSPH1, SUMO3, ENTPD6, ANKRD16, NEUROD2, AQP11, LRTM2, FMNL1, SKOR1, ANKEF1, STS, CILP, CORO1C, B3GALT5, ANKRD42, TIGD7, GNB1L, C16orf95, ALOX15, NECAB2, PIP4K2C, NIPA2, CACNG1, DDX3Y, CFAP410, ZNF410, ADISSP, SLC38A8, CYB561, SCYL1, FKRP, PSMD13, TCERG1L, SLC25A15, PRIM1, OAT, PHOSPHO1, ASPG, USP22, DCUN1D2, DCLK1, CCDC120, ZER1, TSPAN18, TMEM250, NPTX1, SORL1, RPA1, CACNG5, EFL1, CLP1, SLX4, BSCL2, GAL3ST3, CABP7, GPR158, METTL1, TEF, TRIP11, FBXO3, PRPS1, KCNK4, RLIM, PLK5, PCBP3, SHOC2, JPH1, NOS2, CLMP, GID8, CAPN5, C1GALT1C1, LONP2, PLPP7, MFSD12, ZMYM3, NUDT10, SYP, WBP11, STX1B, TSC1, PDYN, CARNMT1, ICAM5, DMXL2, TMTC1, HAS3, NECAP1, KCNC2, SPATA2, MUC6, RGS6, ZNF592, KCNB1, SLC6A15, C11orf87, LRRC37A, RERG, WDR5, LINGO3, SIRT3, PI4KA, CAMTA2, PUS1, GPRASP3, PUS7L, SLC4A8, GABRG3, GMPR2, TTC7B, TERF2, NBEA, MASTL, NTRK3, PRNP, FBXW9, SCRT2, PDE4A, XRCC1, IGSF22, NOS1, SNCG, TMEM229B, AP5S1, MSL3, PHLDB3, GNG7, NOL6, ZBTB7A, SPINT2, OSBPL8, NUDT21, PCNT, FAM174B, SLC7A8, DENND5B, WDR13, CANT1, SLC25A45, XYLT2, PRRT2, PLEKHA1, GIT1, SPTBN2, PNMA8B, KCNC1, NARS2, CHD3, CRHR1, GAD2, UBE2Z, USP35, TEDC2, ZNF597, RBP5, TRIM72, RAB35, FLRT2, DYM, CHRNA7, L1CAM, FGF14, ARMC7, SPRY3, TCEAL1, TRUB2, VAPA, PHLPP2, SYNDIG1, MPND, ZNF324B, DKK1, MACROD2, RPS6KA3, PELI3, AR, CFAP20, GART, SRPRA, RAI1, HS3ST3B1, TMPRSS6, BEX1, PARN, VCPKMT, GLS2, HNRNPL, PABIR2, UBL4A, SLC25A23, EPN1, DNASE1L1, ARHGAP28, TMOD2, CCDC157, ATP6V0A1, ZDHHC13, DNAJC5, EIF4G2, CSNK1D, GSE1, ABCA3, CACNA1H, ITPKA, PGK1, PGS1, LINGO2, NETO1, SLC37A4, YWHAH, TSPYL2, PIP4P1, GBA2, HRH3, SNURF, SPPL3, CALR, CTXN2, SULT1A2, TPM1, UTP23, H2AJ, EARS2, KCNS1, STK24, L3MBTL1
Column: elife-70779-fig8-data2.xlsx-Raw_enrichment_results-Unnamed_367
Caption: of the adjusted p-value of each term. See also Figure 8—source data 1 and **Figure 8—source data 2**  Enrichment results of the genes in the consensus module (colored ‘turquoise’)

Paper: PMC9005191 (part 40 of 167)
